Paper: PMC3342161
Gene lists read by software from the paper's tables and supplementary files (Rummagene). Names were converted to human gene symbols, whatever the organism studied; row order is not kept.

Column: 1756-0500-5-164.nxml--mRNA
Caption: complementarity and conservation in TargetScan. The Pearson Rank test at p < 0.5 identified **2**  Anti-correlated and positively correlated mRNA/microRNA pairs in the tumour and/or the normal samplesRAD51AP1DNAH9TOP2AGCLCE2F3FAM64ACDC25CGINS1NUSAP1
Genes (9): NUSAP1, GINS1, E2F3, CDC25C, DNAH9, PIMREG, TOP2A, GCLC, RAD51AP1
